Paper: PMC9074253
Source: Rummagene, which extracts columns of genes from supplementary tables. Genes are given as human symbols even where the study used another organism, and not in the table's order.

Column: 12935_2022_Article_2603.nxml--Factor_Phenomenon
Caption: The Mcl-1 mRNA expression was upregulated by STAT**3**  Mechanistic associations of Mcl-1 in oral cancerSTAT3MYBFBW7LncRNA FGD5-AS1Alternative splicingHOXA10 antisense RNA (HOXA10-AS)NoxaUSP9XMcl-1
Genes (5): FBXW7, MCL1, MYB, STAT3, USP9X
